Paper: PMC2886023
Source: Rummagene, which extracts columns of genes from supplementary tables. Genes are given as human symbols even where the study used another organism, and not in the table's order.

Column: 1746-6148-6-27.nxml--Gene
Caption: the qRT-PCR were from different animals to those used in the microarray experiments. Table **6**  Sequences (5'-3') of forward and reverse primers used in the real-time PCRABCC11FABP4FADS1HMGCRKLK10KRT5LYZS100A7SPARCZMYM2
Genes (10): ABCC11, ZMYM2, S100A7, SPARC, FADS1, HMGCR, KLK10, FABP4, KRT5, LYZ

Column: 1746-6148-6-27-S1.XLS-DE_Permut_Final-Unnamed_0
Caption: In total, **1**  Additional file 1Differentially expressed genes Normalized mean expression for the 155 differentially expressed genes across the 6 conditions (2 lines, resistant and susceptible, by 3 time points)  Click here for file
Genes (146): SLC22A14, DOK4, KRTAP3-1, SNAP23, C3, HBB, SPRY1, TLR3, FBLN5, EVL, ARRDC2, S100A7, PGAM5, WDR76, MBP, CD99L2, USP14, SLC39A10, POLR3E, KCNJ15, HMGCR, FKBP3, CEBPZ, KRT33A, TMEM97, GLRX5, TMEM176A, DYNLRB1, SCAMP3, DNM1, MAST2, HCFC2, ARHGAP28, LTF, KRTAP19-3, KRTAP13-3, KRTAP9-4, RP1L1, RCBTB2, KRT71, MYH4, IMPACT, KRT5, SELENOP, UBAC2, KLK10, IFI44, ACBD6, ZMYM2, IGDCC4, MAX, ASAH1, BICD1, CDH1, SLC16A14, SIRT6, GLYATL2, MIA3, SPART, SLC6A7, ABCC11, AGPAT5, ERO1B, PTN, KRTAP1-3, PAICS, SLC19A3, ZBTB48, KRT33B, STIL, RNF13, IFIT3, CACNA1C, BSG, DMXL1, KCNA3, CAV1, KRT86, MAPRE3, UTP15, CCL26, KRT31, FBLN1, KRT34, BDH2, LRRTM1, YBEY, ZC3HC1, HLA-DQB1, LAPTM5, RFWD3, CCDC73, FLNC, N4BP2, KRTAP9-2, MATR3, LTBP1, COL2A1, FNDC5, CAPNS1, CSF1R, TAX1BP1, PTPRU, WDR88, AGK, MRPL50, KRT83, DNAJA1, SERPINB2, FABP4, DDX47, PBX3, SPARC, FADS1, BAMBI, TXNIP, PRMT2, LYZ, SPRR2E, FGD3, FBL, OPCML, CYP4X1, TULP4, PCDH15, HNRNPD, GP5, NLRC3, SOWAHC, FAIM2, KRTAP9-3, VPS13D, DSP, FMOD, TLR8, APOL4, TAF7, LSM7, RIPK2, FCHSD2, ERCC6L2, TMEM144, TECR, SMYD1, CFAP20, ANKMY1
